Paper: PMC3332054
Gene lists read by software from the paper's tables and supplementary files (Rummagene). Names were converted to human gene symbols, whatever the organism studied; row order is not kept.

Column: humu0033-0703.nxml--Kinase
Caption: in kinase targets via the web-based “Kinase Enrichment Analysis” tool [Lachmann et al., 2009] (**Table 1**)  Enrichment of the PTPN11, SOS1, and SHOC2 Signatures for Substrates of KinasesINSRPDGFRBERBB3ERBB4SRCLCKFYNLYNSYKCSKZAP70ITKBTKAXLPRKAA2MAPK11MAPK14
Genes (17): MAPK14, LCK, SRC, PRKAA2, LYN, ERBB4, FYN, MAPK11, PDGFRB, AXL, INSR, SYK, ITK, ERBB3, BTK, CSK, ZAP70
